Source: Rummagene, which extracts columns of genes from supplementary tables. Genes are given as human symbols even where the study used another organism, and not in the table's order.

Genes (738): COPB1, PSIP1, NPAT, HSPH1, EIF2A, EPB41L3, VCPIP1, ERC1, LARP4, GAB1, USP8, SDCBP, SCML2, EXOSC10, STAU1, RPAP3, UBAP2L, HBS1L, EEF1D, NUDT5, CEP97, OSBPL9, PDLIM7, LARP1, PASK, ATP6V1A, IP6K1, SLC3A2, SCYL2, CAST, HAT1, NUMBL, DNAJC9, GTF3C5, BCCIP, TASOR2, DVL2, RAN, DBNL, ZMYM4, SND1, YTHDF2, FARSB, HNRNPA0, CCT7, THRAP3, TAB2, SUGP2, MKI67, PACSIN2, SMAP2, PPP1R12A, NUDC, ANKFY1, HNRNPUL1, XPO5, CNOT1, LARP4B, FERMT2, GOT2, TTC1, TTC28, ATG3, LSM14B, CTCF, STAG2, AHNAK2, TBCEL, DDX6, MAPK9, GCN1, RAPH1, TUBA1A, PTK2, KIF11, YLPM1, HTATSF1, NUP93, KHDRBS1, TP53BP1, WWOX, ZMYND8, CLMN, SH3GL1, TUBA4A, MICAL3, SEC16A, CFDP1, HDLBP, SAFB2, TTC4, EDC4, NBN, DBN1, HNRNPF, AHNAK, PPP1R2, DHX16, RPL5, AFDN, TALDO1, CAMSAP3, ADD3, EPB41, TBC1D15, CAPZA1, MYH9, STRAP, SKA3, CDK7, PDLIM1, XRN1, PDAP1, SAP130, DPYSL2, RPS6KA3, RARS1, NOP2, VAT1, PLEKHA5, THOC2, DNAJC8, BRSK2, FLNB, ATIC, MTMR6, INPPL1, GGA3, CCT2, POGZ, RACGAP1, ZNF318, WDR70, AAK1, MAPRE2, USP28, NEFM, PGAM1, ST13, CRTC1, EEF1A1, MYO6, DLGAP5, TUBA1B, NUCLEOLIN, MAPT, AIMP1, MYO1B, LLGL1, HSPA6, IRS4, COPG2, SYMPK, TAF6, PTPN11, MAGED2, BPTF, ZC3HAV1, GGA1, PRIM2, STX5, CHORDC1, ACOT1, RUVBL2, UBAP2, PSMD3, IGF2BP3, ARHGDIA, STAM, CENPH, PABPC4, EZR, EIF3J, AASDHPPT, PUS7, EXOSC9, RFC1, NT5DC1, MYO1E, LBR, RTN4, PICALM, HNRNPA3, SFXN1, CTPS1, XRN2, PCNA, WDHD1, STAM2, PYGL, ILKAP, PPA1, DIAPH1, GLMN, POLD3, LIMCH1, RABEP1, STIP1, PHACTR4, TRIM28, EXOC3, KMT2A, IGF2BP2, OSBPL11, PLS3, NIBAN2, UFD1, FLNC, AFTPH, VDAC1, DDX39B, BRAP, UBA5, CBL, MPRIP, NUP153, TRIP13, RIPK1, APEX1, AGFG1, ILF2, SLAIN2, CKAP5, PDLIM5, CUL4B, SNRNP200, NPEPPS, UBXN7, GAPVD1, TACC3, HSD17B4, IDH1, MAP1A, CCDC174, SLK, LUZP1, PSMD12, PDIA6, KIF23, HSPA4L, PPP4R3A, RIF1, USP14, SUPT16H, IST1, PSMC5, PCMT1, PAK2, DNAJB1, PIH1D1, IMMT, PDCL, CTNND1, SPAG9, DDI2, OGA, ASNS, EMSY, HSPD1, GLRX3, SLC25A5, EPS15L1, PPWD1, TANGO6, EIF4G3, XIAP, HNRNPL, HNRNPR, AASDH, HADH, RANGAP1, SF3B1, RIC8A, SMAP1, NAP1L4, GPKOW, PPP2R5D, STAT3, HNRNPK, CKAP4, ANKS1A, CIAPIN1, EEF1A2, RPSA, ANP32E, YARS1, PRUNE1, NCAPH, URI1, COPB2, EML4, DYNC1LI2, AP2B1, SMARCA5, SNX1, NDRG1, DRG2, G3BP1, SMC4, EIF2S3, DIDO1, STRN, ETF1, SRP72, UBP1, TJP1, ZYX, TNRC6B, AARS1, MDH2, ANAPC4, GPN1, HSPA1A, ANKRD17, FXR2, PAICS, ENO1, ARPIN, CEP44, SWAP70, RBM17, CCAR2, BUB1B, VPS72, SPTAN1, EIF4A3, COPG1, DNAJC7, DICER1, FKBP4, DIAPH2, CWF19L1, NUMB, PTBP1, PLEKHA1, SCAMP1, KIF1A, PPM1G, PSMD1, DFFA, CIP2A, PCBP1, UNC45A, IGF2BP1, PALLD, SEC24A, UBA2, LIMD1, TCOF1, NCOA6, TAB1, EIF3A, RRM2, SYNCRIP, HNRNPU, NSF, USP10, TASOR, PCM1, G6PD, PDLIM4, BOD1L1, PPID, CEP170, TOR1AIP1, RANBP3, RAI14, KLC1, YTHDC2, CDK2, EEF2, TLN1, PDIA3, IPO5, EIF4G1, ZC3H7A, ANKHD1, RAB11FIP1, LRBA, RPS3A, HIP1, PSMD2, ZNF207, SYNE1, N4BP2, GORASP2, CCT8, RPRD2, PLRG1, EFHD2, MAP1B, CCT3, CLIC1, VCL, SEC24B, GPATCH1, BUB3, BAG3, PLIN3, SMG7, CD2AP, ZC3H15, EIF5B, BLVRA, SARNP, CASP3, GEMIN5, KPNA2, WAC, SYNRG, PKM, PCBP2, CCNK, DHX38, VAPB, NAP1L1, NSUN2, NUP214, LMCD1, ZC3H11A, HSP90AA1, CDC37, NUP62, GPALPP1, NRBF2, CDC27, PPP1CC, METTL3, NUFIP2, CCT5, KIF5B, DCTN1, AHCTF1, CCT4, CORO1B, ZW10, ESYT1, PEX14, HAUS6, ZBTB35, NCAPG, WIPI2, EFL1, NFKBIE, CDV3, SERBP1, HNRNPA1, PIP4K2C, DSG2, VIM, TARS1, ZCCHC8, PAPOLA, CALD1, TOM1L1, ZFP1, ELP4, SEPTIN7, LIMA1, NUP98, EFTUD2, EIF4G2, AKAP12, ZFYVE16, ABCE1, TWF2, AIMP2, TMPO, HNRNPA2B1, C1orf198, MSN, DDX21, GIGYF2, NES, SMG9, RUVBL1, NELFE, ZNF638, PHAX, PUF60, GPRIN1, ADAR, LMNB1, EIF3D, KDM3B, MAVS, RFC4, PALD1, SLC4A1AP, CSDE1, COPS5, KRT18, SEPTIN9, IGBP1, DDX3X, UPF1, FHOD1, NSFL1C, PRKAR2A, REPS1, SNX2, TIPRL, CHMP2B, DCP1A, CAMSAP2, MSTO1, SH3PXD2B, NACA, EIF4A1, TBCE, SART1, YEATS2, DHX15, PDLIM3, DDX39A, MAP4, SYAP1, TFRC, RPLP0, RTF1, BRD4, APBB1, ANLN, ATXN2L, PRRC2C, TPR, PRPF8, DIS3, EIF3C, UBE2O, CAP1, PABPC1, DNM1L, DDX41, ARHGAP17, GOLGB1, HLCS, VTA1, KIAA0586, PPP1CA, USP7, RANBP9, PARG, SUGT1, MTHFD1, ARHGAP1, PTPN23, SNX6, ACTR1A, RANBP1, TFIP11, SRP54, USO1, SMARCE1, GNL3, ANXA6, CDC73, PXN, RBM26, PNN, IPO7, CHMP4B, CANX, SPEN, RPA1, SON, PPME1, ZC3H4, SIN3A, RPAP2, WASF2, BABAM1, CNOT12, ATG2B, PCNP, PSME3, IFIT5, FHL1, HSPA4, EPB41L2, BBX, CHMP5, HS1BP3, NASP, TACC2, CYLD, TACC1, HNRNPAB, ARCN1, ADD1, NEK1, CLINT1, OLA1, MDC1, DHX29, CDK11B, ACLY, DDX46, HDGF, CENPF, PPP1CB, EPRS1, MRE11, ATXN2, ZNF687, API5, EIF4B, AHSA1, PRPSAP2, GART, CACYBP, MAP7D1, CNN2, LASP1, WRNIP1, STAT1, KNL1, ANXA5, RBBP6, EIF3M, NUP50, ARFGAP1, SHROOM2, FASN, MYH14, POLA1, SNX9, DLST, COPA, STRN3, BCLAF1, NPLOC4, SERPINH1, ACO2, SPDL1, CCP110, RAPGEF6, RALY, AP3D1, KHSRP, OSBPL6, IRAK1, CPD, U2SURP, CCDC43, CDC5L, DPYSL3, DDX42, RADX, DPYSL4, EIF3G, NMT1, USP15, DNAAF2, SF3A1, ANK3, PPIL4, ABCF1, RGPD3, RABGAP1L, AP3B1, CKB, TMOD3, PSMD6, AKAP1, RO60, NSD1, WASHC2C, PSMD4, PRDX6, SHMT2, DDX19A, SCRIB, EIF5, NAF1, NEK9, PPP1R9B, MASTL, PAIP1, NUP133, UTRN, SYNJ1, AP1B1, DNAJC13, FLNA, PPP6R2, COPS3, CAMSAP1, HGS, LDHB, CCDC50, TCERG1, CTTN, RAD23B, TES, RBM12, SF1, RNF214, IPO9, PPP6R1, WARS1, ZC3HC1, STK4, TDRD3, SRSF11, ATP2B1, MCM6, RSBN1L, SF3B2, HNRNPM, ZFR, CNN3, HSP90AB1, RANBP2, PBDC1, PHB1, HNRNPDL, ERCC6L, HCFC1, ILF3, TAF15, OCRL, TFCP2, STK38, EPS15, VDAC2, TARDBP, TCP1, WNK1, GNAI3, PPP6R3, SCAF4, ACIN1, WDR44, PPP5C, PA2G4, AIFM1, CRKL
Column: mmc2.xlsx-Selected_2X_in_2_exp_SALL1_275-Gene_names
Caption: and CHD3,38 candidates with exclusive or enriched proximity to SALL1p.Arg276∗ or SALL1FL were identified (**Table S1**)  Table S1. Identification of SALL1FL and SALL1p.Arg276∗ Interactors by Proximity Proteomics

Genes (117): SALL1, EIF3F, ALDH7A1, ZNF830, ATP5F1B, CASP14, BCOR, H2AC18, NR2C1, HBB, NACC1, AZGP1, ZNF362, RAI1, ZG16B, TXN, SSB, HSPB1, ZBTB9, CTSD, FOXC1, CDC40, ZHX3, ZNF384, MCM10, ZNF281, SERPINB3, SERPINB12, CASZ1, SFN, POU2F1, CTNNBL1, CDX2, TLE1, YWHAQ, ARID3A, MRNIP, CIC, FUBP1, HDHD5, HOXD13, ARID3B, IRF2BPL, CAT, KPRP, CIZ1, MIDEAS, SENP6, NR2C2, DSC3, TMX1, GSDMA, KDM3A, RPL7, LMNA, TUBB2A, WIZ, FLI1, H3-3A, NKX2-1, CPSF7, CAPN1, CDSN, IRF2BP2, KRT6B, PIAS1, UBN2, TXNL1, ARG1, SMCHD1, DSG1, SNRPB, SERPINB4, JUP, TLE4, SUGP1, HARS1, IMPDH2, MSANTD2, CALML5, RFX1, CHAF1B, LCOR, GTSE1, ACAT1, CUX1, DAXX, HOXA10, KHDC4, DCD, FOXP1, RBM33, MNX1, S100A9, TFAP2D, CTBP2, SUMO2, PLEC, PSMA3, P4HB, SLC16A1, MYH10, PIAS2, YWHAG, SMARCC2, ELF2, NCCRP1, H4C1, DSP, CRNKL1, HADHA, H2AZ2, POF1B, TGM1, TCF20, LYZ, TLE3
Column: mmc2.xlsx-selected_2X_in_2_exp_SALL1_FL-Gene_names

Genes (2164): ZC3H7A, LCA5, YJU2, SLC3A2, HNRNPM, FOXA1, RTN4, UBE2O, CDK1, NKRF, ECHDC1, EPB41, EIF5, USP16, HARS1, ALDOC, SPAST, PABPC4, OSCP1, SRSF1, ZBTB10, CLASP2, SYMPK, SLC25A6, RREB1, WNK2, KLC1, GTF2E1, CS, GRSF1, KIAA0586, PUM2, ETF1, GPS2, ADD3, YY1AP1, PPIA, NADK, SMARCAL1, PHB1, JUP, RACK1, COPS5, SACK1H, HSD17B4, DHX9, CAMSAP3, RCC1, MAP7D1, SSB, NAF1, PPID, LZTS2, HNRNPK, POLA1, FYN, AVEN, GART, EIF3J, YTHDF3, DKC1, MRTFA, BICD2, RAB3GAP2, H1-5, RNF214, HMCES, DNAJC7, DARS2, EFR3A, WTAP, POC5, NARS1, HTT, SERPINB5, SMAP2, GGA2, RPS15A, SNRNP200, KIF15, GPALPP1, PLCD1, CAD, RBM17, IRF2BP2, CEP44, RCOR1, NPLOC4, PRKAR2A, CAND1, STAT2, SF1, CBX8, UPF1, USO1, MAPT, SPECC1, DDX39A, UBB, IFIT5, PSMD4, RPL19, RPLP2, HNRNPA0, ZNF622, PAIP1, FSCN1, APPL1, PPP1R37, TSR1, GOPC, HSPE1, PIH1D1, CDK7, SRBD1, THRAP3, ARHGAP17, HSPA4L, NDE1, PRKCSH, KIF1A, COPRS, SUGP1, RBMX, WARS1, ZNF384, KRT2, EFTUD2, PRPF3, GSTP1, MTR, TPD52L2, OTUD3, SON, GTSE1, MLX, VCPIP1, ATRX, DIDO1, UFD1, PSMC4, CCNB2, PCK2, BLVRA, JMJD1C, NAP1L1, TUBA1A, ASCC3, PRKDC, YTHDC2, RUFY3, OSBPL8, RECQL5, ZNF451, DCTN2, RNF8, NFKBIE, CLTC, PDLIM3, BLMH, MTDH, STIL, SEC24A, PGD, HDAC6, FOXP1, TBCEL, UBA2, WBP4, NME2, RADX, C3, ESF1, PRPSAP2, CEP120, FTSJ3, NEB, MB21D2, HSPD1, UPF2, KPLCE, EIF3I, NAB2, SPTAN1, WDR36, TOMM34, HNRNPUL1, HNRNPH1, NUP43, PAICS, PICALM, H2BC3, ALDH2, ERO1A, PKN2, XIAP, DUSP14, ISOC1, TMF1, PHGDH, PLCL1, ACACA, MAGI1, NR3C1, RTN1, NUP37, SLC16A1, BLM, ARHGAP1, BRAF, HACD3, PUM1, CPSF6, PRMT7, MSTO1, RPS6KA1, MTHFD1, HNRNPA3, ARL8B, TP53BP1, ZHX2, CNN3, XRN2, CEP350, IARS1, YWHAB, CTPS1, ELF1, ANXA5, MEF2A, ENAH, CBX4, MYH10, RBMS2, CSTF2, RILPL1, DMRTA2, PRICKLE3, RBM48, GTF2I, RBM6, LTV1, THUMPD3, ELAVL1, CDC5L, GSPT1, KDM3B, NUP153, TRIM24, TP53, ESYT1, LIN9, CLIP1, ARFGAP2, AP1B1, TMOD3, DBNL, BIRC6, IMPDH2, MYH7, PAK1, AAK1, RAB11FIP5, FAM91A1, AHCTF1, UNG, CEP43, GON4L, EIF4A1, SALL1, ACAT1, STRAP, KDM3A, LARP4, SNX2, OGFR, RAD51AP1, RRP15, CDK11B, YWHAH, PSMA3, EPB41L5, ZMYM3, DPYSL4, SHMT2, PLRG1, ADD2, RNF169, ACTR1A, TCHP, PRPF8, PDIA3, OTUB1, PTPN23, CDKN2AIP, BSG, IRS4, CDC73, ILKAP, IFT57, MAP1A, VPS8, GPHN, RANBP2, SLC25A3, PACS1, PPL, STX5, IDE, HSP90AB1, ZWINT, EEF1A2, DCPS, PCNP, SENP6, SRPK2, PPP2R1A, CCDC43, TUBB4B, PGAM1, ABCF1, SUPT16H, RPL22, CALD1, NR2C2, MTA2, LRPPRC, EPS8, HAUS6, RBM14, TUFM, ANXA6, CSK, UBXN7, GPRASP2, NKX2-1, PRPF40A, ATP6V1B2, DLX6, NPAT, RRBP1, DBN1, EIF4ENIF1, PPWD1, WAC, HIP1R, ARFGEF1, STK3, NIBAN2, LDHB, CIZ1, FOXK1, FRG1, AP2B1, PFKM, HSP90B1, SEC16A, SNCB, WIZ, ACTBL2, SSH1, GRIPAP1, XAB2, FUBP1, MAGED2, URI1, INA, LIG1, STK26, CKAP2, DYNC1LI2, TCP1, TRMT1L, CAPN1, GLE1, KPNA2, RPS20, TPI1, CHMP5, ANKRD28, ATP5F1A, HSPA8, EIF2S1, HSPA14, EIF2S3, CASZ1, SYNM, DIAPH3, GABPA, PRDX2, PATJ, MYLK, CALR, ABLIM1, ERCC1, KIF3B, DDX1, NONO, INPP5F, LYZ, ITPK1, RPL8, RNF25, BUB3, MALT1, ATRIP, MSN, TXLNG, EIF3H, SARNP, BASP1, CLIC1, CYRIB, KIF13B, FBL, JUND, SQSTM1, THOP1, ALDH1A2, ANP32E, DHX36, HNRNPA1, CCT6A, PYGL, AURKB, TPR, HDHD5, PCBP2, SHC1, SAFB, MTMR6, CKB, NKX2-5, PHACTR4, CYB5R4, CSTF3, PBX2, SHROOM3, ZDBF2, FLOT2, NELFE, SLC4A1AP, PML, CCDC92, FKBP4, RNASEH2B, SND1, DDX3X, LSM14A, GOLGA4, XRCC6, HMG20A, CFDP1, PABIR1, IRAK1, KPRP, NUP42, PPP4R3B, SRFBP1, RAB11FIP1, MYH14, TAF4, PRDX4, GORASP2, CIAPIN1, RPRD1B, PALD1, GCC2, GCN1, FLNA, PES1, HDAC5, CNOT12, NRBF2, EIF4H, DAXX, NCK1, COPG1, HDAC2, PAPOLG, ZNF592, SH3PXD2B, NAA15, SNX1, ACOT1, WDR33, YTHDF2, RPSA, CLTCL1, CRMP1, R3HCC1L, ELF2, TP53BP2, RGPD5, RFX1, DSP, CC2D1A, OTUD4, DAB2IP, GNL2, SMARCA4, PALM2AKAP2, ZC3H8, PSMC5, HOXB8, TBC1D5, GTF2E2, NUDCD3, ARG1, MFAP1, GLRX3, HEATR5A, VPS72, TTC31, NR2C1, ABI1, UBE2J1, ARCN1, ENO3, SH3GLB2, KHDC4, PSMC2, SIRT1, C1orf198, RAD21, RANGAP1, KMT2D, NOSIP, ZNF687, VSIG8, SNX29, S100A8, KPNA3, EFL1, PIK3R4, MGA, MYBL2, PTMA, AIMP2, PPP1R10, POLR3F, BBS7, DLST, SLBP, NCOA2, COPB1, SBSN, TUBB, HBS1L, WNK1, ASAP1, SCYL2, ZNF362, PRCC, POLD3, CUL3, CLU, WASHC2C, TAOK3, EPRS1, PHF21A, LRRC59, MYO1B, CAMK2G, ZFYVE16, STMN2, SEPTIN7, PPP2R5D, PTK2, H1-0, DNAJC13, XPO5, ROCK2, SDE2, SUGP2, TNRC6B, EYA3, AS3MT, TRAP1, MIA3, LASP1, IWS1, SLC1A5, IGF2R, LRRC40, PCCA, CWF19L2, TOX2, PBK, GSDMA, NFKB2, EXOC4, CCAR2, BAIAP2L1, ATXN2, RPL24, ARHGAP18, EIF3F, STRN, EHD1, SAFB2, KIF20A, PPP1CB, MASTL, ATXN10, PRPF18, TEX264, IKBKG, NCCRP1, XRCC4, BCL2L13, PRDX1, CEP41, TANGO6, TLE4, MARK2, NASP, NAB1, H2AC18, CCT2, RBBP4, INPPL1, PLS3, ARHGAP21, WDR70, HOXC13, PCMT1, PTPN1, BZW1, TUBA3C, KEAP1, STRIP1, STX7, ATG3, YARS1, TUBA4A, BBX, WASF2, AZI2, PRDX3, ABCF3, CNOT10, YY1, SUMO2, DDX6, CHORDC1, CCDC93, TFPT, PKNOX1, UBE2Q1, CEP63, CST6, MCM10, FAM50A, CPD, PC, ANAPC4, PTPN13, SPEN, PKP1, RPS18, STK4, FABP5, OBI1, TFDP1, MCM3AP, CDX2, PLEKHA1, H1-4, WASHC2A, ZFYVE9, COPB2, ENO1, TRAPPC12, LMCD1, MAPK9, RNMT, KIF4A, PDLIM1, PIK3AP1, SH3KBP1, TRPS1, AHNAK2, ZMYM4, PSMA6, NCOA6, RPL18, NUP58, MBD4, CTSD, AHCYL1, MSANTD2, ACTR10, CCT5, SHROOM2, ARHGEF2, MICAL3, TUT4, SET, ASNS, PLEKHA5, STAM2, PIK3C2A, DDX5, NCK2, AKAP13, AGFG1, NOLC1, SLFN11, ZNF292, PAXBP1, SEPTIN3, PIP4K2C, ZNF598, SF3B2, ZNF629, PDIA4, INCENP, TNRC6A, RNF213, OSBPL11, CAMSAP2, RIC8A, HEATR1, SUMO1, RASAL2, SUPT20H, ZC3HC1, MAGI3, HBA1, UBN2, CDC37, RAD50, TRMT5, AFAP1, CUL5, SUZ12, ATF7IP, SVIL, OSBPL6, GLMN, DNAJC8, UGDH, KIN, CHD3, TBC1D2B, FHL1, SYNJ1, DFFA, MTREX, MTA3, NAP1L4, LIN54, CSE1L, ADD1, HBB, EDC3, ZBTB9, CNN2, ATXN1L, RPS26, HABP4, SRP68, ZMYND8, MKI67, DHX29, PKP2, EIF4G3, SPAG9, TWF1, SERPINB4, XDH, KIDINS220, SASS6, PPIL2, FARSB, ZNF280C, ZC3H14, CWC27, U2AF2, EPB41L3, PIKFYVE, JAKMIP1, HTATSF1, TOM1, EEF1A1, NUP50, LRRC15, PSME3, ZBTB21, RPAP2, ZPR1, PNP, MARF1, BAZ2A, IDH1, RPL13A, USP15, RAB3GAP1, DICER1, HSPA9, TRIP6, PDCD4, NKX2-3, SYAP1, DCD, DSC3, DDX46, TACC3, ZNF830, ADAR, SPICE1, NUDC, MYCBP2, ATP1A1, TOR1AIP2, VTA1, SPAG5, SMARCA1, BEND3, SRP72, TCOF1, EPS15, BCAS3, PPA1, CPNE8, BRD8, TBC1D4, PIAS1, HP1BP3, GAPDHS, FXR2, SETD2, GTF3C5, CDCA3, GTF3C4, HEPHL1, CLMN, NACC1, FOXJ3, CAPZA2, NFIC, SH3RF1, PPP6R1, ACTN4, AHNAK, S100A14, CEBPB, TANC1, SEC31A, TMED10, STAT5B, SFXN1, BAIAP2, RPL7, CSTA, PCM1, DLAT, HSPH1, BUB1, PPP2R2A, TSEN2, WIPI2, ZBTB40, PBDC1, PIAS4, PDCL, PLIN3, RPL6, AKAP9, ZNF207, GSE1, FEN1, RRM2, GPN1, RPS14, TECR, STIP1, CCNA2, APOD, EZR, MTMR12, ARID3B, GCC1, KRT5, ATP2B1, ZC3HAV1, SFN, TNIK, FKBP5, SRPK1, PA2G4, CEBPZ, PRPF6, RNASEH2A, HNRNPC, SF3B1, PPIE, DPYSL3, STXBP4, NUP88, TAF9, TAB1, H2AZ2, ANXA2, LAS1L, EEF1G, SFSWAP, CEP85, LGALS7, HSPA1A, BCLAF1, DSC1, SPDL1, RIOK1, AHCY, BRAP, PHF3, CENPF, ARFGAP3, EIF4A3, SLAIN2, ZFP1, YWHAG, RBSN, TFRC, ACTB, CRTC1, NUP155, ECM1, RTN3, PPP1R8, G6PD, DCTN4, PUS7, ZC3H4, ZYX, CUL4B, H3-3A, EMD, GPI, HADHA, FDPS, MB, MAP9, CHD1, NUFIP2, QRICH1, MICALL1, FNBP1L, S100A9, TOP2A, CFL1, CDCA5, SCAF4, GCFC2, SEPTIN9, HS1BP3, PUF60, PITX2, GOLGB1, CCDC174, RBM33, WAPL, NSUN2, DARS1, WBP11, PKP3, HSPA6, EPPK1, NBN, DLX3, CAT, ABCE1, DMAP1, DHPS, PASK, NOP2, DSC2, HUWE1, RUVBL1, ZNF280D, RANBP1, TRIM28, BCL9, PSMC6, KCTD12, ANKHD1, CIC, OXSR1, PFN1, SHMT1, MED15, IDH3A, TXNDC5, IGF2BP1, NUP210, PPP1R9A, NUP214, KNL1, ANK2, CCDC85C, TSC22D1, RPS6, CTBP2, NUP93, TXN, CORO1C, ARHGEF16, MPRIP, EFHD2, SLC38A1, CELF1, TOR1AIP1, PSMD1, RGPD3, SDCBP, YEATS2, PALM, KPNA6, HSP90AA1, H2BC13, VPS54, RPS6KB1, MAP7D3, PTPN11, UNK, SALL3, CAPZA1, IPO7, YBX3, RBM20, RSBN1, DDX10, SAE1, BZW2, NECAP1, CTTN, CACUL1, FLNB, INF2, VDAC2, IMMT, TNPO1, TACC1, RC3H2, NECAP2, SIN3A, SALL2, DACH1, RPL4, PRMT9, ZZZ3, NCOR2, XPO1, SCAMP3, ORC2, MCM4, MAP4K5, CRK, DCTN1, AZGP1, CPNE3, AFTPH, TFIP11, CDC27, AIFM1, CLINT1, ANP32A, UCHL5, DNM1L, RB1CC1, H3-7, ALDH18A1, LGALS3, TAF15, STRN3, CTNNB1, RPS13, HNRNPD, NDRG1, ZCCHC8, TASOR, DIS3, U2SURP, RIPK2, NSDHL, NUCLEOLIN, CHML, STK38L, SMCR8, RBM12, HAUS4, UBA1, TFAP2D, ACTA1, INTS12, TBC1D15, CNOT1, VASP, CCNK, PPP3CA, ATXN2L, PMS2, SMARCA5, PPP1CA, EFR3B, TONSL, GGA3, FAM114A2, UBA5, MPHOSPH9, SERPINH1, PPIB, NMT1, SATB2, YWHAE, ACLY, LZTFL1, ABRAXAS2, CRACD, PSMD13, SCAF11, NSD3, PAF1, NUDT5, PRRC2B, TAF8, RPS8, COPG2, SCML2, HPF1, POLR2M, KIF2C, ZKSCAN4, PRRC2A, MDC1, SERPINB12, RALGAPB, CACYBP, PRDX6, STAU2, TTC28, SIPA1L2, ARHGAP10, DNMBP, RALY, AASDH, CTNNA1, STAMBP, RPL11, RAPH1, RBBP6, SLMAP, TBL3, FHOD1, CKM, CRYAB, TAF4B, HJURP, BMP2K, RBM5, S100A7, GSK3B, EIF4G1, RPS3, RASSF2, SMAP1, LAP3, CSNK1A1, RBM41, DHX15, SERPINB3, NFATC3, NCDN, CUX1, DSG2, GTF3C1, YBX1, WDR77, DDX41, HOXD13, ACADVL, TLN1, RFXAP, CHMP7, HNRNPA2B1, ANK3, SUGT1, EIF3B, TRIM33, PPFIBP1, CNDP2, ABCD3, METTL14, UBAP2L, SCRIB, MBP, BAZ1A, PPP1CC, MTA1, DNAJB1, HELLS, API5, TMOD1, KDM1A, SNW1, TES, METTL3, ACACB, NUP62, HOMEZ, EIF2A, ALOX12B, MCM6, SNX5, ELP1, CHMP4B, ARHGAP19, WIPF3, SMG9, ARHGAP12, IRS2, PITX3, TTF2, ROCK1, CWC15, POLD1, TOM1L2, CALML5, RBM25, RPS10, NEFM, PARP1, FUS, TGM3, GOLGA3, QSER1, RBBP7, PFKL, TUBB3, ACIN1, NAMPT, UTP14A, MON2, LENG8, GNAI3, CTTNBP2NL, NHERF1, USP47, SBNO1, NECTIN2, TARDBP, SIX4, BICRA, SLX4IP, CCDC50, TPM3, PSMA7, FAM120B, GEMIN5, RTCB, RBM10, SEC23IP, MYO9B, SEC24B, LMTK2, EIF4G2, RIF1, KIF2A, RABGAP1, CNOT3, C4B, CCNB1, RPS16, RBM27, DNAAF2, STAM, ALYREF, SPART, AMOTL1, EXOC3, KIF5C, SSH2, SERPINA12, NUP98, DSG4, ALDH9A1, MYO6, CHD7, ATP6V1A, KIF14, ELP4, GTF3C3, KRR1, SETD3, LUZP1, KLC2, RPS28, POF1B, EML4, ZNF507, CLUH, TARS1, RPS6KA3, KHSRP, SNX9, RING1, PXN, RABGAP1L, NEDD1, ISY1, RARS1, RPL12, CAMSAP1, POU2F1, PPP4R3A, LMNB1, PPP4R4, ATP5F1B, VARS1, JUNB, PNN, ATE1, LRIF1, CKAP4, MLH1, AFDN, PKM, CRKL, CALM1, NCAPH, CHD8, ARHGEF18, ARID2, PDLIM4, SERBP1, EIF3D, BCCIP, MATR3, VCL, RABGEF1, PTBP1, ADSL, EPB41L1, PDCL3, BYSL, PRKRA, CHERP, JUN, DPYSL2, ARFGAP1, NUCKS1, PARG, MAEA, PPME1, MAGED1, ACO2, SETD7, CPNE1, KTN1, ICA1, ZBTB35, RPS11, GNL3, RAI1, TAF6, CCDC88A, SH3D19, EIF3G, CD2BP2, CPSF7, NHLRC2, NUDT9, PHF12, TOX4, KIF1B, RO60, TMX1, CASP14, CNN1, CD2AP, EPB41L2, SFPQ, GPKOW, NUP133, PEX5, TOP6BL, PHB2, ZC3H15, PPP1R13L, RAD23B, TCEA1, SRSF11, LRCH2, FASN, EGFR, DHX38, WDR18, H1-10, CBL, JCHAIN, MCCC1, RPN1, CSNK1E, EP300, BABAM1, PRR14L, TRIP4, CDSN, GAPVD1, EXOSC10, RPL15, CKAP5, PDCD6IP, ARID1B, RBM4, RINT1, VIPAS39, MCAM, EIF2B2, ITSN1, PSMC3, TBCE, ERC1, UFM1, EXOSC9, BCORL1, COPA, YWHAZ, LIMCH1, GABPB1, PDIA6, PARVA, NFAT5, MAPRE2, TCERG1, SNX4, IRX4, ZNF609, HMGB1, ARHGAP5, APBB1, RAI14, GAB1, BSDC1, TFCP2, CDC25C, NFATC1, POM121, ZNF644, G3BP1, PPP6R2, MYSM1, KIAA1671, EIF2S2, SEPTIN8, GTF2B, NANS, ATG2B, UBP1, NUP107, N4BP1, CDV3, HNRNPU, WRNIP1, NACA, GDI2, CHD4, PGK1, GOLGA5, TUBA1B, RABEP1, SELENBP1, RPLP0, PCNA, NUMA1, KIF5B, ZNF322, NEK9, GLYR1, BAZ1B, RAD54L2, LDHA, RPA1, ABI2, RSF1, CBS, HSPA4, DLX2, ARID5B, UNC45A, MCM7, RNF20, GIPC1, CIP2A, LRBA, SMCHD1, VCP, C1orf35, ZHX3, TXNL1, FAM120A, H2AZ1, CASP3, NT5DC1, ARL13B, HNRNPF, CHAMP1, ABCF2, PSMG1, CTNND1, XRCC5, TSC22D4, CELF2, CAST, CNOT2, CUEDC2, ALKBH5, NEXN, UBAP1, AKAP1, CASP8, ZNF229, CHMP4A, WDHD1, BRIP1, HDGF, COL1A1, ATP2A1, ILF3, PLK1, HDGFL2, GGH, PDXDC1, EEF2, HNRNPL, KIF23, CCDC6, TRIP13, LRRFIP1, MCM3, RAE1, RPL31, MACF1, RPRD1A, RPL14, SFR1, NXF1, EBF3, GSK3A, A2M, DHX16, PAK2, PEAK1, NSD1, NOTCH1, TBC1D22B, RBM26, EHBP1L1, SMC4, SLU7, SH3GL1, RPL13, HELZ, EPS15L1, ARF3, R3HDM1, ZFR, NSFL1C, PSPC1, CCT8, CORO1B, ARFIP1, GEN1, CGN, PRPF31, BOD1L1, WWOX, PSMD2, NUMBL, CDK16, FIP1L1, SCYL1, TOP2B, ALDOA, GAK, PHF10, RPS3A, CYCS, ZW10, HSPA5, CTBP1, L3MBTL3, CEP97, LARP1, RPL38, SF3A1, CNOT11, EEF1D, STAT3, PPAT, OCRL, USP48, NCKIPSD, IVL, EIF6, CEP192, ACTR1B, EIF4B, MDN1, PRUNE1, CYB5R3, TDRD3, POLR2A, SF3A3, CDCA8, HEATR5B, PSD3, DAB2, AKAP3, RPAP3, CMTR1, EIF3L, TASOR2, SNX6, MEF2D, AARS1, CHAF1B, PRIM2, RPS25, PSAT1, RRAGC, CORO7, TRIM9, PMS1, PCNT, ZNF24, TDP2, POGZ, SAP30BP, TOM1L1, HSPB1, SSH3, TWF2, ELOA, VIM, CCNT1, SRCAP, PHC1, ZNF318, TLK2, TUFT1, CENPE, CCT4, CDK13, BUB1B, ALDH7A1, ATAD3A, STK33, SMG7, AMOT, IST1, NAV1, DCP1B, DNAJA2, NAA10, WDR44, KAT8, IGF2BP2, ZNF536, SNRPB, MSH6, CYLD, ANXA1, SYNRG, GANAB, RNF113A, CSDE1, CENPH, PABPC1, PSMD6, ST13, PITX1, SYNE1, SART3, HMMR, EVI5, MAP7, PAN3, RUVBL2, KRT6B, BRD4, USP14, SNX30, KATNA1, DNTTIP2, TRIP11, SPAG1, KPNA1, PHAX, TKT, LPP, TTK, PCYT1A, CLSPN, HAL, DST, ARID3A, SRRM2, UBA6, CTNNBL1, SART1, KIF20B, ZMYM1, ANKRD17, SEPTIN11, BTAF1, ZNF148, EFHD1, BCR, SLC25A5, CAPRIN1, TADA3, RPS24, AFG2A, GIGYF2, RPL5, PRC1, REPS1, EDC4, USP10, PPIL4, PDLIM7, SYNJ2, AP3D1, OGA, ZMYM2, PAPOLA, TACC2, RASSF8, AURKA, TAB3, ATP1B3, SKA3, MED1, PSMA4, SSRP1, MIDEAS, BCOR, HCFC1, MRNIP, CWF19L1, TYMP, MDH1, TFAP2C, LIMA1, MYH1, PEX14, AASDHPPT, CAP1, USP8, GBF1, PPP1R2, ARFIP2, PYGB, HDLBP, RPRD2, PARD3, YWHAQ, HLCS, FOXP4, SALL4, POU3F2, BAG3, ADNP, MYO1E, MXRA7, DNAJC9, CRNKL1, IPO5, PPP1R9B, CDK2, RPS19, PPP2CA, ZNF281, LMO7, FNBP4, NES, SEPTIN6, SF3B3, AHSA1, SAP130, HAUS8, SLC6A15, MORC4, YLPM1, EGLN1, CHMP2B, RBBP8, DCP1A, PSIP1, ANLN, FERMT2, ANKFY1, AIMP1, CDC40, NEK1, BRSK2, GPRIN1, SMTN, CCNT2, MTUS1, ITPRID2, CEP170, CAB39, NOP56, SRSF7, UFL1, MRE11, MPP1, KHDRBS1, RFC4, CDK12, OSBPL9, IRF2BPL, DDHD2, SYNCRIP, HNRNPAB, LMNA, USP5, CHAF1A, CBLL1, FKBP15, HOXA10, H4C1, CCP110, KIF17, MYH9, PIAS2, POTEE, FLNC, KMT2A, UPF3B, LARS1, GTF2H1, CTCF, RBM39, PRH1, DDX19A, NAT10, EIF3C, LIMD1, CLASP1, AP3B1, PALM3, NEFH, TSC22D2, PIP, ILF2, CFAP36, NCBP3, COG1, KRT18, IGBP1, RPL10, DENND4C, MSH3, SMARCE1, YAP1, AMY1A, NEK4, MNX1, ECT2, STMN1, TCF20, RPS4X, HIP1, RPS9, PEX1, TTC4, ERLIN1, GPATCH1, TXLNA, INTS4, DNAJC6, DNAJC17, TALDO1, NBR1, EIF5B, LLGL1, TJP2, EHBP1, IK, RSBN1L, ARHGEF12, FTO, RACGAP1, TPX2, TGM1, ZG16B, UBA3, CDK8, SNRPD3, NVL, MRTFB, PPM1G, TRMT6, RPS2, ARHGDIA, PRKAB1, LARP4B, PRRC2C, TEAD1, IPO9, DDX17, TUBGCP2, MAP1S, HNRNPH3, SIRT2, NUMB, RCC2, STEEP1, PSMD3, RC3H1, RPL27, ATIC, RIPK1, NCAPG, TIPRL, SLK, DDX21, DRG2, GGA1, DVL3, MDH2, RFC1, TSC1, HAT1, DLGAP5, TJP1, IGF2BP3, DIAPH1, KIF11, ZNF638, SRP54, PRMT2IP, BRCC3, DUSP12, EIF3M, GATAD2B, BRCA1, ENO2, SYNE2, HDAC1, ZC3H11A, TAB2, TLE1, TLE3, SECISBP2, PPP5C, NOP58, LCOR, ZBTB33, VDAC1, PSMC1, YTHDF1, FABP3, THUMPD1, STAT1, PPP1R12A, MAP1B, NCOR1, PDLIM5, HOXA3, ISL2, PSMD7, STEAP3, MAML1, ESS2, ZNF346, OCIAD1, DRG1, LRCH1, LIG3, DNMT1, STAU1, STBD1, BPNT1, DDX39B, RBM22, LBR, RPL3, NELFA, IP6K1, HNRNPR, NFATC4, BRCA2, LSM14B, DDX42, RNF40, SUPT6H, DVL2, STUB1, GGCT, TRUB1, PLD3, LTF, AP1G1, TAGLN2, CARMIL2, PDAP1, PREP, MBD3, ARID1A, PLEC, KIAA1217, DYNC1H1, EMSY, TUBAL3, EP400, PPP6R3, GLUD1, PDS5A, DDI2, SCAMP1, PALLD, VAT1, NPM1, LCN1, SMC2, AKAP12, XRN1, ZNF195, TSHZ3, IBTK, BCAR1, ATP2A2, GTF2F2, DSG1, ALMS1, VPS50, ARHGAP35, PSMD11, HADH, CEP55, PACSIN2, CDCA2, NFRKB, ACTG1, PHLDB2, GAPDH, RANBP9, UAP1, BPTF, SKP2, NSF, KPNB1, RANBP3, SP1, UTRN, RABL6, OLA1, ARHGEF11, NFKB1, COPS3, STK10, PCBP1, USP28, FUBP3, PPP1R18, RAPGEF6, RTF1, PRPF4, GLOD4, MAP4, NPEPPS, STAG2, THOC3, THOC2, UQCRC1, RAN, ZFP64, S100A16, RASA1, FOXC1, SPTBN1, GPATCH11, PUS3, RDX, CWC22, RFC5, GATAD2A, SORBS1, P4HB, COL1A2, ERCC6L, MAVS, CCT3, DIAPH2, CCT7, SRGAP2, SWAP70, C9orf78, TMPO, SRSF10, USP7, HNRNPDL, UBAP2, TFAP2A, KIAA1191, RBM42, DYNC1LI1, UBFD1, RPS15, TXNDC9, ARNT, TTC1, RXRA, WNK3, LRRFIP2, PBX1, SERPINB7, GTF2A1, UQCRC2, STRN4, POLDIP3, ME1, APEX1, ARPIN, ANKS1A, RPS7, USP9X, ICE2, GOT2, CANX, UIMC1, MAPRE1, FLI1, CAMK4, TPT1, STK38, SMARCC2, ERBIN, TUBB2A, VAPB, HGS, EHMT2, EIF2B5, PSMD12, EIF5A, PABIR2, DSN1, LETM1, DDHD1, TFEB, PTPN12, ALX4, ZRANB2, NCOA7, C11orf58, CDR2L, ATG4C, N4BP2
Column: mmc2.xlsx-original_data-Gene_names

Paper: PMC5985538
